Paper: PMC11325231
Source: Rummagene, which extracts columns of genes from supplementary tables. Genes are given as human symbols even where the study used another organism, and not in the table's order.

Column: mmc4.xlsx-Sheet1-Unnamed_1
Genes (25): ASPM BCL11A BIRC5 CCNB2 CDC45 CDCA8 CENPF CEP55 GAPDH KIF2C LIN9 MKNK2 PKMYT1 PLK1 PRC1 PSMC4 PTP4A2 RPLP0 RPS27L STMN1 SULF2 TBP TFRC UBE2C UBE2T
